Gene lists read by software from the paper's tables and supplementary files (Rummagene). Names were converted to human gene symbols, whatever the organism studied; row order is not kept.

Genes (131): ATF2, ATF4, BACH1, BACH2, BCL6, BHLHE40, BMAL1, CEBPA, CEBPB, CEBPG, CLOCK, CREB1, CREB3L2, CTCF, E2F3, E2F4, E2F6, EGR1, ELF1, ELK1, ELK3, ELK4, ERF, ESR1, ESRRA, ESRRG, ETS1, ETS2, ETV6, FLI1, FOXA1, FOXA2, FOXA3, FOXK1, FOXO1, FOXO3, FOXP1, GABPA, GATA4, GATA6, HES1, HIF1A, HNF1A, HNF1B, HNF4A, HSF1, HSF2, IRF1, IRF2, IRF3, IRF7, IRF8, IRF9, JUN, JUNB, JUND, KLF3, KLF6, KLF9, MAF, MAFB, MAFG, MAFK, MAX, MAZ, MEF2A, MEF2D, MEIS1, MXI1, MYC, NFAT5, NFE2L1, NFE2L2, NFIA, NFIB, NFIC, NFKB1, NFYB, NFYC, NR1D1, NR1H4, NR2F2, NR3C1, NR5A2, NRF1, ONECUT1, ONECUT2, PAX6, PBX1, PKNOX1, POU2F1, PPARG, PROX1, RARA, RARB, RARG, REL, RELA, REST, RORA, RORC, RXRA, SMAD3, SMAD4, SOX5, SOX6, SP1, SP3, SREBF1, SRF, STAT1, STAT2, STAT3, STAT5A, STAT5B, STAT6, TBP, TBX20, TBX3, TCF12, TCF4, TEAD1, TEAD2, TGIF1, THRB, USF1, USF2, XBP1, YY1, ZBTB7B, ZKSCAN1
Column: 41586_2024_7490_MOESM4_ESM.xlsx-TranscriptionFactors-TranscriptionFactor

Paper: PMC11186772
